Paper: PMC7185599
Source: Rummagene, which extracts columns of genes from supplementary tables. Genes are given as human symbols even where the study used another organism, and not in the table's order.

Column: main.nxml--Function
Caption: reaching the level of accuracy. Reaching definite accuracy is considered a stop condition ( **Table 8**)  Experimental results for benchmark functionsF1F2F3F4F5F6F7F8
Genes (6): F7 F8 ATP5PF F5 F2 F3
